Paper: PMC8712941
Gene lists read by software from the paper's tables and supplementary files (Rummagene). Names were converted to human gene symbols, whatever the organism studied; row order is not kept.

Column: fonc-11-784925.nxml--Activated_CD8T_cell
Caption: inhibitory genes (including immune checkpoint gene sets), chemokine, chemokine receptors, and MHC genes ( **Table 1**)  Correlation analysis between MAGEA3 and markers of active T cellspAIM2BIRC3BRIP1CCL20CCL4CCL5CCNB1CCR7DUSP2ESCO2ETS1EXO1EXOC6IARSITKKIF11KNTC1NUF2PRC1PSAT1RGS1RTKN2SAMSN1SELLTRAT1
Genes (25): ADRM1, AHSA1, C1GALT1C1, CCT6B, CD37, CD3D, CD3E, CD69, CD8A, CETN3, CSE1L, GEMIN6, GNLY, GPT2, GZMA, GZMH, GZMK, IL2RB, LCK, MPZL1, NKG7, PIK3IP1, PTRH2, TIMM13, ZAP70

Column: fonc-11-784925.nxml--Purity_1
Genes (25): AIM2, BIRC3, BRIP1, CCL20, CCL4, CCL5, CCNB1, CCR7, DUSP2, ESCO2, ETS1, EXO1, EXOC6, IARS1, ITK, KIF11, KNTC1, NUF2, PRC1, PSAT1, RGS1, RTKN2, SAMSN1, SELL, TRAT1

Column: DataSheet_1.docx-0-Gene_marker
Caption: CD8 had a negative correlation with macrophages M0 (value = −0.45). Correlation heatmap ( **Supplementary Figure S1**)  Click here for additional data file
Genes (47): BCL6, CCR7, CCR8, CD163, CD19, CD1C, CD2, CD3D, CD3E, CD68, CD79A, CD86, CSF1R, CTLA4, GATA3, HAVCR2, HLA-DPA1, HLA-DPB1, HLA-DQB1, HLA-DRA, IFNG, IL10, IL13, IL17A, IL21, IRF5, ITGAX, KIR2DL1, KIR2DL4, KIR2DS4, KIR3DL1, KIR3DL2, KIR3DL3, LAG3, MS4A4A, NOS2, NRP1, PDCD1, PTGS2, STAT1, STAT3, STAT4, STAT5A, STAT5B, TGFB1, TNF, VSIG4

Column: DataSheet_1.docx-1-Gene_marker
Caption: CD8 had a negative correlation with macrophages M0 (value = −0.45). Correlation heatmap ( **Supplementary Figure S1**)  Click here for additional data file
Genes (147): ADORA2A, B2M, BTLA, BTNL2, CCL1, CCL11, CCL13, CCL14, CCL15, CCL16, CCL17, CCL18, CCL19, CCL2, CCL20, CCL21, CCL22, CCL23, CCL24, CCL25, CCL26, CCL27, CCL28, CCL3, CCL4, CCL5, CCL7, CCL8, CCR1, CCR10, CCR2, CCR3, CCR4, CCR5, CCR6, CCR7, CCR8, CCR9, CD160, CD244, CD27, CD274, CD276, CD28, CD40, CD40LG, CD48, CD70, CD80, CD86, CD96, CSF1R, CTLA4, CX3CL1, CX3CR1, CXCL1, CXCL10, CXCL11, CXCL12, CXCL13, CXCL14, CXCL16, CXCL17, CXCL2, CXCL3, CXCL5, CXCL6, CXCL9, CXCR1, CXCR2, CXCR3, CXCR4, CXCR5, CXCR6, ENTPD1, HAVCR2, HHLA2, HLA-A, HLA-B, HLA-C, HLA-DMA, HLA-DMB, HLA-DOA, HLA-DOB, HLA-DPA1, HLA-DPB1, HLA-DQA1, HLA-DQA2, HLA-DQB1, HLA-DRA, HLA-DRB1, HLA-E, HLA-F, HLA-G, ICOS, ICOSLG, IDO1, IL10, IL10RB, IL2RA, IL6, IL6R, KDR, KIR2DL1, KIR2DL3, KLRC1, KLRK1, LAG3, LGALS9, LTA, MICB, NECTIN2, NT5E, PDCD1, PDCD1LG2, PVR, RAET1E, STING1, TAP1, TAP2, TAPBP, TGFB1, TGFBR1, TIGIT, TMIGD2, TNFRSF13B, TNFRSF13C, TNFRSF14, TNFRSF17, TNFRSF18, TNFRSF25, TNFRSF4, TNFRSF8, TNFRSF9, TNFSF13, TNFSF13B, TNFSF14, TNFSF15, TNFSF18, TNFSF4, TNFSF9, ULBP1, VSIR, VTCN1, XCL1, XCL2, XCR1
